Paper: PMC13530365
Source: Rummagene, which extracts columns of genes from supplementary tables. Genes are given as human symbols even where the study used another organism, and not in the table's order.

Column: ADVS-9999-e77512-s002.docx-1-Gene; ADVS-13-e77512-s003.docx-1-Gene
Genes (49): ACE2 AQP1 ARC BMP4 BMP6 BMP7 CIMIP2B CLDN1 CLDN2 CLDN3 CLDN4 CLDN5 CLIC6 CNTN2 COL1A1 DBNL DCN DCX EMX2 ENC1 ERBB2 FHIT FOXG1 GAPDH HESX1 HTR2C ID1 ID4 KLF4 LUM LY6E MT3 NANOG NODAL NRP1 PENK SIX3 SLC12A2 SMAD3 SOD3 SORBS2 SOX2 TMPRSS2 TTBK1 TTR WNT3 WNT4 WNT5A WNT5B

Column: ADVS-9999-e77512-s005.xlsx-Sheet1-Unnamed_2; ADVS-13-e77512-s005.xlsx-Sheet1-Unnamed_2
Genes (911): A2M ABI1 ABI3BP ACAA2 ACAN ACAT2 ACO1 ACSL6 ACTB ACTN1 ACTN4 ACTR2 ACTR3 ACYP1 ADAM10 ADAM9 ADAMTSL1 ADD3 ADM ADSS2 AEBP1 AGRN AGT AHCY AHNAK AHSA1 AK1 AKR1A1 ALB ALCAM ALDH9A1 ALDOA ALDOC ALYREF ANGPTL2 ANGPTL4 ANP32A ANXA1 ANXA2 ANXA3 ANXA5 ANXA6 AOC2 AP1M1 AP2B1 APEH APOD APOE APP ARCN1 ARF3 ARF4 ARHGDIA ARL3 ARPC1B ARPC2 ARPC4 ARPC5 ARSK ASAH1 ASPN ASPRV1 ATP1A4 ATP1B1 ATP5F1A ATP5F1B ATP6AP1 ATP6AP2 ATP6V1A ATRN B2M B3GALNT1 B3GNT9 B4GALT1 B4GALT5 B4GAT1 BASP1 BGN BLMH BLVRB BMP1 BOC BTD BUB3 C1QBP C1QL1 C1QTNF3 C1QTNF5 C1R C1RL C1S C2 C3 C3orf62 C4A CA11 CA2 CAB39 CACHD1 CADM1 CALB1 CALD1 CALM1 CALR CALU CAND1 CANT1 CANX CAP1 CAPG CAPNS1 CAPZB CAT CCDC124 CCDC3 CCDC80 CCL2 CCN1 CCN2 CCT2 CCT3 CCT6A CCT7 CCT8 CD109 CD248 CD44 CD59 CDH11 CDH2 CEMIP CFB CFH CFI CFL1 CGREF1 CHAD CHI3L1 CHI3L2 CHID1 CHRDL1 CHRDL2 CHST14 CHST3 CHST6 CILP CILP2 CIRBP CKB CLEC11A CLEC3B CLIC1 CLN5 CLSTN1 CLSTN2 CLSTN3 CLTC CLU CNN3 COL11A1 COL11A2 COL12A1 COL14A1 COL15A1 COL16A1 COL18A1 COL1A1 COL1A2 COL22A1 COL27A1 COL2A1 COL3A1 COL4A1 COL4A2 COL5A1 COL5A2 COL6A1 COL6A2 COL6A3 COL8A2 COL9A1 COL9A2 COL9A3 COLEC12 COMP COPB2 COPE COPS4 COTL1 COX5B CP CPA4 CPAMD8 CPE CPVL CPXM1 CPXM2 CPZ CRISPLD1 CRKL CRTAC1 CRYAB CRYM CS CSE1L CSF1 CSPG4 CST3 CSTA CSTB CTPS2 CTSA CTSB CTSC CTSD CTSL CTTN CYCS DAG1 DAP DCD DCN DDAH1 DDB1 DDX17 DDX39A DIABLO DKK3 DLD DLK1 DNAJB11 DNAJC3 DNPEP DPP7 DPYSL2 DPYSL3 DSC3 DSG1 DSG2 DSP DSTN DYNLL1 DYNLRB2 ECH1 ECI1 ECM1 EEF1A1 EEF1B2 EEF1D EEF1G EEF2 EEIG1 EFEMP1 EFEMP2 EFNB3 EGFL6 EIF1AY EIF1B EIF2B3 EIF2S3 EIF3CL EIF4A2 EIF5A ELAVL1 ELN ELOC EMILIN1 EMILIN3 ENAH ENO1 ENO2 ENOPH1 ENPP2 EPB41L2 EPHB4 EPRS1 EPYC ERAP1 ERH ERO1A ERP29 ERP44 ETF1 EXTL2 EZR F5 FABP5 FAM114A1 FAM3C FASN FAT3 FAT4 FBLN1 FBLN2 FBLN5 FBLN7 FBN1 FBN2 FBXO2 FGFR1 FGG FHL1 FIBIN FKBP10 FKBP1A FKBP2 FKBP4 FKBP7 FLNA FLNB FLNC FMOD FN1 FNDC1 FREM2 FRZB FSCN1 FSTL1 FSTL4 FTL FUBP1 FUCA1 FUS FZD8 GAA GALNT1 GALNT10 GALNT18 GALNT2 GALNT5 GALNT7 GANAB GAPDH GAS6 GATM GBA1 GBE1 GCNT1 GDF15 GDI1 GDI2 GFAP GFRA1 GGCT GGH GLB1 GLG1 GLO1 GLOD4 GLRX3 GLUD1 GM2A GNAT3 GNB4 GNPDA1 GNPDA2 GNPTG GNS GOLM1 GOT1 GOT2 GPC1 GPC3 GPC4 GPI GPM6A GRN GSN GSTM3 GSTO1 GSTP1 H1-4 H2BC11 H2BC12 H3-7 H4C1 HAPLN1 HAPLN3 HARS1 HBA1 HBD HBE1 HDGF HDGFL3 HEXA HEXB HIF1AN HK1 HLA-A HLA-C HMCN1 HMGB1 HMGB2 HMGB3 HMGN3 HNRNPA1 HNRNPA2B1 HNRNPA3 HNRNPC HNRNPD HNRNPDL HNRNPK HNRNPU HP HPRT1 HPX HSP90AA1 HSP90AB1 HSP90B1 HSPA13 HSPA1A HSPA4 HSPA5 HSPA8 HSPB1 HSPD1 HSPE1 HSPG2 HTRA1 HYOU1 ICAM1 IDH1 IDS IDUA IFI30 IGF2R IGFBP2 IGFBP3 IGFBP4 IGFBP5 IGFBP6 IGFBP7 IL1RAP ILF2 ILF3 INS-IGF2 IQGAP1 ISG15 ISLR ISM2 ITIH4 ITIH5 IVL JCHAIN JUP KARS1 KCTD12 KLK6 KPNB1 KRT1 KRT10 KRT13 KRT14 KRT17 KRT18 KRT19 KRT2 KRT24 KRT5 KRT6A KRT7 KRT77 KRT78 KRT8 KRT9 LACRT LAMA1 LAMA4 LAMA5 LAMB1 LAMB2 LAMC1 LAMC2 LANCL1 LAYN LCN1 LDHA LDHB LETM1 LGALS1 LGALS3 LGALS3BP LGMN LMAN1 LMNA LMNB1 LMNB2 LOX LOXL1 LOXL2 LOXL3 LRP1 LSAMP LTA4H LTBP1 LTBP2 LTBP4 LTF LUM MAN1A1 MAN2A1 MAN2A2 MAN2B1 MANBA MANF MAP1B MAP4 MAPK1 MARCKS MAT2B MATN1 MATN2 MATN3 MATN4 MCAM MDH1 MDH2 MDK MEGF8 MFAP2 MFGE8 MIA3 MIF MINPP1 MMP1 MMP10 MMP13 MMP14 MMP2 MMP3 MMP9 MRC2 MSN MXRA5 MYDGF MYH9 MYL1 MYL12B MYL6 NACA NAMPT NANS NAP1L1 NBL1 NCAM1 NDNF NELL2 NEU1 NID1 NID2 NME1 NME2 NPC2 NPEPPS NPM1 NRP1 NRP2 NSFL1C NT5E NTNG1 NUCB1 NUCB2 NUCLEOLIN NUDC NUMA1 OAF OGN OLFM1 OLFM2 OLFML1 OLFML2B OLFML3 OMD OS9 OTC P3H1 P4HA1 P4HA2 P4HB PABPC1 PAFAH1B2 PAFAH1B3 PAICS PAM PAPPA2 PARK7 PCBP1 PCBP2 PCMT1 PCOLCE PCSK1N PCSK5 PDCD5 PDCD6IP PDGFC PDGFD PDGFRL PDIA3 PDIA4 PDIA6 PEBP1 PENK PFDN1 PFDN2 PFDN5 PFDN6 PFKP PFN1 PGAM2 PGD PGK1 PGLS PGM1 PGM2 PHGDH PI3 PIANP PIR PITPNA PKM PLAC9 PLBD1 PLD3 PLEC PLOD1 PLOD2 PLOD3 PLP1 PLS3 PLTP PLXDC2 PLXNB2 PNP POFUT4 POGLUT3 POMGNT1 POSTN PPIA PPIB PPIC PPP2R1A PPP3CA PRAP1 PRCP PRDX1 PRDX3 PRDX4 PRDX5 PRDX6 PRELP PREP PRG4 PRKAR1A PRKCSH PRNP PROS1 PRSS1 PRSS23 PRSS3 PRSS35 PSAP PSAT1 PSIP1 PSMA1 PSMA2 PSMA3 PSMA4 PSMA5 PSMA6 PSMA7 PSMB2 PSMB3 PSMB4 PSMB5 PSMB6 PSMB7 PSMC2 PSMD11 PSMD14 PSMD4 PSMD6 PSME1 PSME2 PTGFRN PTK7 PTN PTPRD PTX3 PUF60 PVR PXDN PXYLP1 PYGB PYGL QPRT QSOX1 RAB11A RAB14 RAB5A RAB7A RAB8A RACK1 RAD23B RAN RANBP1 RAPSN RARRES2 RBM8A RBMXL2 RBP1 RCC2 RCN1 RCN3 RDX RELN RHOA RIDA RMND1 RNASET2 RNH1 RNPEP ROR1 RPIA RPL10A RPL11 RPL12 RPL23A RPL24 RPL29 RPL30 RPL4 RPL5 RPL7A RPLP0 RPLP2 RPS12 RPS14 RPS15 RPS20 RPSA2 RRBP1 RSU1 RTRAF S100A1 S100A11 S100A13 S100A16 S100A7 S100A8 S100A9 SAA4 SAR1A SARS1 SBSN SCG2 SCIN SDC4 SDF4 SEC13 SEC22B SELENBP1 SELENOP SEMA3A SEMA3B SEMA3C SEMA7A SEPTIN2 SEPTIN7 SEPTIN9 SERPINA3 SERPINA5 SERPINB12 SERPINB5 SERPINC1 SERPINE1 SERPINE2 SERPINF1 SERPING1 SERPINH1 SERPINI1 SETSIP SF3B3 SFN SFRP1 SFRP2 SFRP4 SH3BGRL SIL1 SIRPA SKP1 SLC16A1 SLC25A5 SLC38A10 SLC3A2 SLIT3 SLPI SMOC1 SNED1 SNRPD3 SOD1 SOD2 SOD3 SORBS2 SPARC SPARCL1 SPINK5 SPOCK1 SPOCK2 SPRR1B SPTAN1 SPTBN1 SRM SRPX SSBP1 SSC5D ST13 STC1 STC2 STIP1 STMN1 STXBP1 SUB1 SULF1 SULF2 SUMO3 SUSD5 SVEP1 SYNCRIP TAGLN TAGLN2 TALDO1 TBL1X TCEAL5 TCP1 TF TGFB2 TGFBI TGFBR3 TGM3 THBS1 THBS2 THBS3 THY1 TIMM13 TIMP1 TIMP2 TIMP3 TKT TLN1 TMED4 TMPO TNC TPD52L1 TPI1 TPM1 TPM3 TPM4 TPP1 TPT1 TSKU TSN TTN TTR TUBA1B TUBB TUBB4B TWSG1 TXN TXNDC5 TXNRD1 UBA1 UBB UBE2K UBE2L5 UBE2N UBE2V1 UCHL1 UCMA UFM1 UGDH UGGT1 UGP2 USO1 VAPB VASN VAT1 VBP1 VCAM1 VCAN VCL VCP VEGFA VIM VNN1 VPS26A VPS29 VTA1 VWA1 WARS1 WASHC4 WDR1 WFIKKN2 WIF1 XPNPEP1 XPOT XRCC6 XYLT1 YWHAE YWHAG YWHAQ YWHAZ

Column: ADVS-9999-e77512-s005.xlsx-Sheet2-Alternate_ID; ADVS-13-e77512-s005.xlsx-Sheet2-Alternate_ID
Genes (1511): A2M AARS1 ABCE1 ABHD10 ABHD14B ABI1 ABI3BP ACAA2 ACAN ACAT2 ACBD3 ACIN1 ACLY ACO1 ACO2 ACOT13 ACOT9 ACP1 ACP2 ACTB ACTC1 ACTN1 ACTN4 ACTR1A ACTR2 ACTR3 ACYP1 ADAM10 ADAM12 ADAM9 ADAMTSL1 ADAMTSL4 ADD3 ADGRA2 ADH5 ADM ADPGK ADPRS ADSL ADSS2 AEBP1 AFDN AGK AGL AGO2 AGRN AGT AHCY AHCYL2 AHNAK AHSA1 AIFM1 AIMP1 AK1 AK2 AK4 AKR1A1 AKR1B1 AKR7A2 ALB ALCAM ALDH1A1 ALDH1L2 ALDH2 ALDH6A1 ALDH9A1 ALDOA ALDOC ALYREF AMPD2 ANGPTL2 ANGPTL4 ANGPTL7 ANP32A ANP32B ANP32E ANXA1 ANXA11 ANXA2 ANXA3 ANXA4 ANXA5 ANXA6 ANXA7 AOC2 AP1M1 AP2A1 AP2B1 AP2M1 APEH APMAP APOD APOE APOH APP APPL1 APRT ARCN1 ARF3 ARF4 ARG1 ARHGAP1 ARHGDIA ARL1 ARL2BP ARL3 ARPC1B ARPC2 ARPC4 ARPC5 ASAH1 ASNS ASPH ASPN ASS1 ATIC ATL3 ATP1A1 ATP1B1 ATP1B3 ATP2A1 ATP2B4 ATP5F1A ATP5F1B ATP5F1D ATP5PD ATP5PO ATP6AP1 ATP6AP2 ATP6V1A ATP6V1F ATRN B2M B3GALNT1 B3GNT9 B4GALT1 B4GALT4 B4GALT5 B4GAT1 BASP1 BAX BCAT1 BGN BLMH BLVRA BLVRB BMP1 BOC BROX BSG BTD BUB3 BUD23 C1QBP C1QL1 C1QTNF3 C1QTNF5 C1R C1RL C1S C2 C3 C4A CA11 CA2 CAB39 CACHD1 CAD CADM1 CADM4 CALB1 CALD1 CALM1 CALR CALU CAMK2D CAND1 CANT1 CANX CAP1 CAP2 CAPG CAPN1 CAPN2 CAPNS1 CAPS CAPZA2 CAPZB CARM1 CARS1 CAT CBR1 CCDC124 CCDC25 CCDC80 CCL2 CCN1 CCN2 CCN3 CCT2 CCT3 CCT4 CCT5 CCT6A CCT6B CCT7 CCT8 CD109 CD248 CD44 CD59 CDH11 CDH2 CDK14 CEMIP CES1 CFB CFH CFI CFL1 CFL2 CGREF1 CHAD CHADL CHI3L1 CHI3L2 CHID1 CHRDL1 CHRDL2 CHST14 CHST3 CHST6 CHSY1 CILP CILP2 CIRBP CKAP4 CKAP5 CKB CLEC11A CLEC3B CLIC1 CLIC4 CLN5 CLNS1A CLSTN1 CLSTN2 CLSTN3 CLTC CLU CMPK1 CNDP2 CNGA1 CNN3 CNPY2 COL11A1 COL11A2 COL12A1 COL14A1 COL15A1 COL16A1 COL18A1 COL1A1 COL1A2 COL22A1 COL27A1 COL2A1 COL3A1 COL4A1 COL4A2 COL5A1 COL5A2 COL6A1 COL6A2 COL6A3 COL8A1 COL8A2 COL9A1 COL9A2 COL9A3 COLEC12 COLGALT1 COMP COPA COPB1 COPB2 COPE COPG1 COPS2 COPS3 COPS4 COPS5 COPZ2 CORO1C COTL1 COX5B CP CPA1 CPA4 CPAMD8 CPE CPPED1 CPQ CPVL CPXM1 CPXM2 CPZ CRABP1 CRABP2 CREBRF CRISPLD1 CRK CRKL CRTAC1 CRTAP CRYAB CRYL1 CRYM CS CSE1L CSF1 CSPG4 CSRP1 CSRP2 CST3 CSTA CSTB CTH CTNNA1 CTNND1 CTPS2 CTSA CTSB CTSC CTSD CTSL CTTN CUTA CXCL12 CYB5B CYCS CYFIP1 CYRIA DAG1 DAP DARS1 DCD DCN DCTD DCTN1 DCTN2 DCXR DDAH1 DDAH2 DDB1 DDOST DDX17 DDX21 DDX39A DHX15 DHX9 DIABLO DKK3 DLD DLK1 DNAJA2 DNAJB11 DNAJC3 DNPEP DPP7 DPYSL2 DPYSL3 DR1 DSC1 DSC3 DSG1 DSG2 DSP DSTN DYNC1H1 DYNC1LI1 DYNLL1 DYNLRB2 ECH1 ECI1 ECM1 ECRG4 EDIL3 EEA1 EEF1A1 EEF1B2 EEF1D EEF1E1 EEF1G EEF2 EEIG1 EFEMP1 EFEMP2 EFNB3 EGFL6 EHD1 EIF1AY EIF1B EIF2B3 EIF2B4 EIF2S1 EIF2S2 EIF2S3 EIF3A EIF3B EIF3CL EIF3D EIF3E EIF3F EIF3M EIF4A1 EIF4A2 EIF4E EIF5A EIF6 ELAVL1 ELN ELOB ELOC EMILIN1 EMILIN3 EML4 ENAH ENO1 ENO2 ENOPH1 ENPP1 ENPP2 EPB41L2 EPHB4 EPN3 EPRS1 EPYC ERAP1 ERH ERI3 ERLIN1 ERO1A ERP29 ERP44 ESD ETF1 ETFA ETFB ETHE1 EWSR1 EXOC4 EXTL2 EZR F5 FABP3 FABP5 FABP7 FAHD2A FAM20B FAM3C FARP1 FARSB FASN FAT1 FAT3 FBLN1 FBLN2 FBLN5 FBLN7 FBN1 FBN2 FBXO2 FDPS FGFR1 FGG FH FHL1 FKBP10 FKBP1A FKBP2 FKBP3 FKBP4 FKBP7 FKBP9 FLNA FLNB FLNC FMOD FN1 FNDC1 FREM2 FRZB FSCN1 FST FSTL1 FSTL4 FTH1 FTL FUBP1 FUCA1 FUCA2 FUS FZD8 G3BP1 G6PD GAA GALK1 GALNS GALNT1 GALNT10 GALNT16 GALNT18 GALNT2 GALNT5 GALNT7 GANAB GAPDH GARS1 GART GAS6 GATD3 GBA1 GBE1 GCN1 GCNT1 GDF15 GDI1 GDI2 GET3 GFAP GFPT1 GFRA1 GFUS GGCT GGH GLB1 GLG1 GLO1 GLOD4 GLRX GLRX3 GLUD1 GLYR1 GM2A GMDS GMPPB GNAI2 GNB3 GNB4 GNPDA1 GNPDA2 GNPTG GNS GOLGA3 GOLIM4 GOLM1 GORASP2 GOT1 GOT2 GPC1 GPC3 GPC4 GPI GPM6A GPS1 GPX1 GPX4 GPX7 GRB2 GRHPR GRN GSN GSR GSTA1 GSTK1 GSTM2 GSTM3 GSTO1 GSTP1 GSTT1 GXYLT1 GYG1 GYS1 H1-0 H1-10 H1-4 H1-5 H2AC21 H2AC4 H2BC11 H2BC12 H3-7 H4C1 H6PD HADHA HADHB HAPLN1 HAPLN3 HARS1 HAS2 HBA1 HBD HBE1 HDDC2 HDGF HDGFL3 HDHD2 HDLBP HEBP2 HEXA HEXB HIBADH HIF1AN HINT1 HK1 HLA-A HLA-C HMCN1 HMGA1 HMGB1 HMGB2 HMGB3 HMGN3 HNRNPA1 HNRNPA2B1 HNRNPA3 HNRNPC HNRNPD HNRNPDL HNRNPK HNRNPL HNRNPM HNRNPR HNRNPU HP HPCAL1 HPRT1 HPX HSD17B10 HSP90AA1 HSP90AB1 HSP90B1 HSPA13 HSPA1A HSPA4 HSPA5 HSPA8 HSPA9 HSPB1 HSPD1 HSPE1 HSPG2 HSPH1 HTRA1 HUWE1 HYOU1 IARS1 ICAM1 IDE IDH1 IDH2 IDS IDUA IFI30 IFITM3 IGF1 IGF2BP3 IGF2R IGFBP2 IGFBP3 IGFBP4 IGFBP5 IGFBP6 IGFBP7 IL1RAP IL34 ILF2 ILF3 IMMT IMPDH2 INS-IGF2 IPO5 IPO7 IPO9 IQGAP1 IRF2BPL ISG15 ISLR ISM2 ISOC1 IST1 ISYNA1 ITGAV ITGB1 ITGBL1 ITIH4 ITIH5 ITIH6 ITPR3 IVD IVL JCHAIN JUP KARS1 KCTD12 KHSRP KIF23 KIF5B KLC1 KLK11 KLK6 KLKB1 KPNB1 KRT1 KRT10 KRT13 KRT14 KRT17 KRT18 KRT19 KRT2 KRT25 KRT33A KRT5 KRT6B KRT6C KRT7 KRT77 KRT78 KRT8 KRT85 KRT9 LACRT LAMA1 LAMA4 LAMA5 LAMB1 LAMB2 LAMC1 LAMC2 LAMP1 LAMTOR3 LANCL1 LARS1 LASP1 LCMT1 LCN1 LDHA LDHB LETM1 LGALS1 LGALS3 LGALS3BP LGMN LIMS1 LIN7A LMAN1 LMNA LMNB1 LMNB2 LMOD3 LONP1 LOX LOXL1 LOXL2 LOXL3 LRP1 LRRC17 LRRC47 LSAMP LSM12 LSM3 LTA4H LTBP1 LTBP2 LTBP4 LTF LUM LYZ LZIC LZTFL1 MAGED2 MAGOH MAN1A1 MAN1B1 MAN1C1 MAN2A1 MAN2A2 MAN2B1 MAN2B2 MANBA MANF MAP1B MAP2K2 MAP4 MAPK1 MAPK13 MAPK15 MAPK3 MARCKS MARCKSL1 MARS1 MAT2A MAT2B MATN1 MATN2 MATN3 MATN4 MCAM MDH1 MDH2 MDK MDP1 ME1 MEGF8 MEST MFAP2 MFAP5 MFGE8 MGAT1 MGP MIA MIA3 MIF MINPP1 MMP1 MMP10 MMP13 MMP14 MMP2 MMP3 MMP9 MPZL1 MRC2 MSN MTAP MTCH2 MTHFD1 MVD MVP MXRA5 MXRA8 MYDGF MYG1 MYH10 MYH7 MYH9 MYL12B MYL6 MYO1D MYOF NACA NAE1 NAGA NAGK NAGLU NAMPT NANS NAP1L1 NAP1L4 NAPRT NARS1 NASP NAXE NBL1 NCAM1 NCK1 NDNF NDRG1 NEK9 NELL2 NENF NEO1 NEU1 NHLRC2 NIBAN1 NIBAN2 NID1 NID2 NIT2 NLGN3 NME1 NME2 NMT1 NNT NOLC1 NONO NOTCH3 NPC2 NPEPPS NPM1 NPTX2 NRP1 NRP2 NSFL1C NT5C2 NT5DC1 NT5E NUCB1 NUCB2 NUCLEOLIN NUDC NUDT21 NUDT4 NUDT5 OAF OAT OGN OLA1 OLFM1 OLFM2 OLFML1 OLFML2A OLFML2B OLFML3 OMD OS9 OSBP OTC OTUB1 OXCT1 OXR1 OXSR1 P3H1 P3H2 P4HA1 P4HA2 P4HB PA2G4 PABPC1 PAFAH1B1 PAFAH1B2 PAFAH1B3 PAICS PALLD PAM PANK4 PAPPA PAPSS2 PARK7 PARP1 PBDC1 PCBD1 PCBP1 PCBP2 PCDH20 PCMT1 PCNA PCOLCE PCOLCE2 PCSK1N PCSK5 PCYOX1 PDAP1 PDCD5 PDCD6 PDCD6IP PDGFC PDGFD PDGFRA PDGFRL PDHA1 PDIA3 PDIA4 PDIA5 PDIA6 PDLIM5 PDLIM7 PDXK PDXP PEBP1 PENK PEPD PFDN1 PFDN2 PFDN5 PFDN6 PFKL PFKM PFKP PFN1 PFN2 PGAM2 PGD PGK1 PGLS PGM1 PGM2 PGM3 PGP PGRMC1 PHB1 PHB2 PHGDH PHPT1 PI3 PIANP PIP PIR PITPNA PITPNB PKDCC PKM PLAA PLAC9 PLBD1 PLCD1 PLD3 PLEC PLEKHH1 PLIN3 PLOD1 PLOD2 PLOD3 PLP1 PLS3 PLTP PLXDC2 PLXNB2 PMCH PMM2 PNP POFUT1 POFUT4 POGLUT3 POSTN PPIA PPIB PPIC PPIH PPP1CB PPP1R15A PPP1R7 PPP2R1A PPP2R2A PPP3CA PPP3R1 PPP5C PPT1 PRAP1 PRCP PRDX1 PRDX2 PRDX3 PRDX4 PRDX5 PRDX6 PRELP PREP PRG4 PRKAA1 PRKAR1A PRKAR2A PRKCSH PRKDC PROS1 PRPF8 PRPS1L1 PRPSAP2 PRRC1 PRRX1 PRSS1 PRSS23 PRSS3 PRSS35 PSAP PSAT1 PSIP1 PSMA1 PSMA2 PSMA3 PSMA4 PSMA5 PSMA6 PSMA7 PSMB1 PSMB2 PSMB3 PSMB4 PSMB5 PSMB6 PSMB7 PSMB8 PSMC2 PSMC3 PSMC5 PSMC6 PSMD1 PSMD10 PSMD11 PSMD12 PSMD13 PSMD14 PSMD2 PSMD3 PSMD6 PSMD8 PSME1 PSME2 PTGFRN PTK7 PTMS PTN PTPA PTPN11 PTPRD PTPRG PTPRK PTS PTX3 PUDP PVR PXDN PXYLP1 PYCR1 PYGB PYGL PYGM QDPR QPRT QSOX1 RAB11A RAB11FIP1 RAB14 RAB1A RAB2A RAB5C RAB6A RAB7A RABGGTA RAC1 RACGAP1 RACK1 RAD23A RAD23B RAN RANBP1 RAP1B RARRES2 RARS1 RBBP7 RBM8A RBMXL2 RBP1 RBP4 RCC2 RCN1 RCN3 RDX RELN RFLNA RHOA RIDA RNASET2 RNH1 RNPEP RO60 ROCK2 ROR1 ROR2 RPIA RPL10 RPL10A RPL11 RPL12 RPL13 RPL13A RPL14 RPL15 RPL17 RPL18 RPL18A RPL21 RPL22 RPL23 RPL23A RPL24 RPL27 RPL27A RPL28 RPL29 RPL3 RPL30 RPL31 RPL32 RPL35A RPL36 RPL38 RPL4 RPL5 RPL6 RPL7 RPL7A RPL8 RPL9 RPLP0 RPLP2 RPN1 RPS10 RPS11 RPS12 RPS14 RPS15 RPS15A RPS16 RPS17 RPS18 RPS19 RPS2 RPS20 RPS23 RPS24 RPS25 RPS27 RPS28 RPS3 RPS3A RPS4Y1 RPS5 RPS6 RPS7 RPS8 RPS9 RPSA2 RRBP1 RSU1 RTCB RTN4 RTRAF RUVBL1 RUVBL2 S100A1 S100A11 S100A13 S100A16 S100A7 S100A8 S100A9 SAA4 SAE1 SAMTOR SAR1A SARS1 SCAMP1 SCAMP3 SCFD1 SCG2 SCIN SCRN1 SCUBE1 SDC4 SDF4 SEC11A SEC13 SEC22B SEC23A SEC61A1 SELENOP SEMA3A SEMA3B SEMA3C SEMA3F SEMA7A SEPTIN2 SEPTIN4 SEPTIN7 SEPTIN9 SERPINA3 SERPINA5 SERPINB12 SERPINB5 SERPINB6 SERPINC1 SERPINE1 SERPINE2 SERPINF1 SERPING1 SERPINH1 SERPINI1 SETSIP SF3A1 SF3B2 SF3B3 SFN SFPQ SFRP1 SFRP2 SFRP4 SGCE SGTA SH3BGRL SH3BGRL3 SH3KBP1 SHMT2 SIL1 SIRPA SKP1 SLC16A1 SLC16A3 SLC1A5 SLC25A1 SLC25A24 SLC25A3 SLC25A4 SLC25A6 SLC38A10 SLC3A2 SLIT3 SLPI SMOC1 SMOC2 SMS SND1 SNED1 SNRNP70 SNRPD3 SNTB2 SNU13 SNX2 SNX9 SOD1 SOD2 SOD3 SORBS2 SORBS3 SPARC SPARCL1 SPATA32 SPINK5 SPOCK1 SPOCK2 SPRR1B SPTAN1 SPTBN1 SRI SRM SRP9 SRPX SRPX2 SRSF1 SRSF7 SSB SSBP1 SSC5D SSR1 SSR4 SSRP1 STAT1 STC1 STC2 STIP1 STK26 STK39 STMN1 STOM STOML2 STT3A STXBP1 SUB1 SULF1 SULF2 SUMO3 SUSD5 SVEP1 SYNCRIP TAGLN TAGLN2 TALDO1 TARS1 TBCA TBCB TBL1XR1 TCEA1 TCP1 TECR TF TGFB1 TGFB2 TGFBI TGFBR3 TGM2 TGM3 THADA THBS1 THBS2 THBS3 THOP1 THY1 TIA1 TIMM10 TIMM13 TIMM29 TIMMDC1 TIMP1 TIMP2 TIMP3 TKFC TKT TLN1 TMED10 TMED4 TMED7 TMED9 TMPO TMSB10 TMX4 TNC TNNT1 TNPO1 TP53BP1 TP53I3 TPD52 TPD52L1 TPD52L2 TPI1 TPM1 TPM2 TPM3 TPM4 TPP1 TPR TPT1 TRAP1 TRAPPC3 TSKU TSLIG3B TSN TSPO TTN TTR TUBA1B TUBA4A TUBB TUBB2B TUBB4B TUFM TWSG1 TXN TXNDC5 TXNL4A TXNRD1 UAP1 UBA1 UBA2 UBA5 UBA6 UBB UBE2K UBE2L3 UBE2M UBE2N UBE2NL UBE2V2 UBFD1 UCHL1 UCMA UFM1 UGDH UGGT1 UGP2 USO1 USP14 USP47 VAMP2 VAPB VARS1 VASN VAT1 VBP1 VCAM1 VCAN VCL VCP VDAC2 VDAC3 VEGFA VIM VKORC1 VNN1 VPS25 VPS26A VPS29 VPS35 VPS35L VPS4B VTA1 VWA1 WARS1 WDR1 WDR77 WFIKKN2 WIF1 XPNPEP1 XPO1 XPO7 XPOT XRCC5 XRCC6 XYLT1 XYLT2 YARS1 YBX3 YWHAE YWHAG YWHAH YWHAQ YWHAZ ZNF207 ZNF324 ZSCAN5C

Column: ADVS-9999-e77512-s001.xlsx-Sheet1-iCSF_50d; ADVS-13-e77512-s002.xlsx-Sheet1-iCSF_50d
Genes (100): ACAN ACTC1 AGT ALB ALDOA ANXA5 B2M BGN CFB CFI CHI3L1 CLU COL11A1 COL11A2 COL12A1 COL14A1 COL1A1 COL1A2 COL2A1 COL3A1 COL5A1 COL5A2 COL6A1 COL6A2 COL6A3 COL9A3 CPE CSPG4 CTSL DCN ELN ENO1 ENPP2 EPYC FBLN1 FMOD FN1 FSTL1 GAPDH GDF15 GSTP1 H2BC11 H4C1 HAPLN1 HIF1AN HPX HSPA5 HSPE1 HSPG2 IGFBP2 IGFBP5 IGFBP7 IRF2BPL ITIH4 JCHAIN KRT1 KRT10 KRT2 KRT9 LDHA LGALS3BP LMNA LOX LTF LUM MATN4 MMP2 NID2 NUCB1 PCOLCE PDIA3 PEBP1 POSTN PPIB PRSS1 PRSS3 PSAP PTN RARRES2 SERPINA3 SERPINC1 SERPINF1 SERPING1 SFRP2 SOD1 SOD3 SPARC STC2 TF THBS1 THBS2 TIMP1 TNC TTN TTR UBB UBE2N VCAN VIM ZSCAN5C

Column: ADVS-9999-e77512-s001.xlsx-Sheet1-Embryonic; ADVS-13-e77512-s002.xlsx-Sheet1-Embryonic
Genes (29): AGT CFB CLU COL1A1 COL1A2 COL3A1 COL5A1 COL6A3 ENPP2 FBLN1 GAPDH GSTP1 HSPG2 ITIH4 LDHA LGALS3BP LUM MMP2 NID2 PEBP1 POSTN PRSS1 SERPINA3 SERPINF1 SERPING1 TF TNC TTR VCAN

Column: ADVS-9999-e77512-s001.xlsx-Sheet1-Pediatric; ADVS-13-e77512-s002.xlsx-Sheet1-Pediatric
Genes (39): ACTC1 AGT B2M CFB CHI3L1 CLU COL1A1 COL1A2 COL6A1 CPE ENO1 ENPP2 FBLN1 FN1 FSTL1 HPX HSPA5 IGFBP2 IGFBP7 ITIH4 LGALS3BP LUM MMP2 NUCB1 PCOLCE PEBP1 PSAP SERPINA3 SERPINC1 SERPINF1 SERPING1 SOD1 SOD3 SPARC TF TIMP1 TTR UBB VCAN

Column: ADVS-9999-e77512-s001.xlsx-Sheet1-Adult; ADVS-13-e77512-s002.xlsx-Sheet1-Adult
Genes (68): AGT ALB ALDOA B2M BGN CFB CFI CHI3L1 CLU COL1A1 COL1A2 COL3A1 COL6A1 COL6A3 CPE CTSL DCN ENO1 ENPP2 FBLN1 FMOD FN1 FSTL1 GAPDH GSTP1 HPX HSPA5 HSPE1 HSPG2 IGFBP2 IGFBP5 IGFBP7 ITIH4 KRT1 KRT10 KRT2 KRT9 LGALS3BP LUM MMP2 NID2 NUCB1 PCOLCE PDIA3 PEBP1 POSTN PPIB PRSS1 PSAP PTN RARRES2 SERPINA3 SERPINC1 SERPINF1 SERPING1 SOD1 SOD3 SPARC STC2 TF THBS1 THBS2 TIMP1 TTN TTR UBB VCAN VIM

Column: ADVS-9999-e77512-s004.xlsx-Sheet1-Biomarker; ADVS-13-e77512-s001.xlsx-Sheet1-Biomarker
Genes (61): AHNAK ALB APOA1 APOA4 APOB APOC1 APOE AZGP1 B2M BASP1 CA2 CALM1 CAPG CD59 CHI3L1 CHI3L2 CLU CP CRYAB CST3 CTSD DKK3 ENPP2 GANAB GPNMB GSN HP HPX HSPA5 IGFBP2 IGFBP7 ITIH1 LDHA PARK7 PEBP1 PFN1 PGAM1 PKM PLTP POSTN PRDX2 PRDX6 PSAP SERPINA3 SERPINF1 SERPING1 SOD1 SPARC TF TFRC TIMP1 TPI1 TTR TXNDC17 UBA1 UCHL1 WFIKKN2 YWHAB YWHAE YWHAG YWHAZ

Column: ADVS-9999-e77512-s003.xlsx-Sheet2-Gene_name; ADVS-13-e77512-s004.xlsx-Sheet2-Gene_name
Genes (1285): A2M A2ML1 AARS1 ABCB6 ABI3BP ACAA1 ACAN ACLY ACO1 ACO2 ACTA2 ACTB ACTN1 ACTN4 ACTR2 ACTR3 ADAM10 ADAM9 ADAMTSL1 ADAT3 ADGRA3 ADH5 AEBP1 AGL AGRN AHCY AHCYL2 AHNAK AHSA1 AHSG AK1 AKR1A1 AKR1B1 AKR7A2 ALB ALCAM ALDH16A1 ALDH1A1 ALDH2 ALDH7A1 ALDH8A1 ALDH9A1 ALDOA ALDOB ALDOC ALOX12B AMBP AMPD2 ANGPTL2 ANGPTL4 ANKRD24 ANO6 ANPEP ANTXR1 ANXA1 ANXA11 ANXA2 ANXA4 ANXA5 ANXA6 ANXA7 AOC3 AP2A1 AP2B1 AP2M1 AP2S1 APCS APEH APEX1 APOA1 APOA2 APOA4 APOB APOC1 APOE APOH APPL1 AQP1 ARF3 ARF4 ARFIP1 ARG1 ARHGDIA ARHGEF1 ARL3 ARL6IP5 ARL8B ARPC1A ARPC4 ARPC5 ARRDC1 ASL ASNS ASPH ASPN ASS1 ASTN2 ATIC ATP1A1 ATP1A2 ATP1A3 ATP1B1 ATP1B3 ATP2B1 ATP2B3 ATP2B4 ATP2C1 ATP5F1A ATP5F1B ATP6V0A1 ATP6V0D1 ATP6V1A ATP6V1B2 ATRN AZGP1 B2M B4GALT4 B4GAT1 B9D1 BAIAP2 BASP1 BCAN BDH2 BEST2 BGN BHMT BLMH BLVRA BLVRB BMP1 BMPER BOC BROX BSG BST2 BTBD17 BUB3 C1QB C1QL1 C1QTNF3 C1QTNF4 C1QTNF5 C1R C1S C2 C3 C4A C4BPA C9 CA11 CA14 CA2 CA4 CA9 CACNA2D1 CAD CALD1 CALM1 CALML3 CALR CAMK2D CAND1 CANX CAP1 CAPN2 CAPN6 CAPN7 CAPNS1 CAPZA1 CAPZB CARM1 CASK CASP14 CAT CBR3 CC2D1A CCDC183 CCDC80 CCN1 CCN2 CCT2 CCT3 CCT4 CCT5 CCT6A CCT6B CCT7 CCT8 CD109 CD151 CD248 CD276 CD2AP CD44 CD46 CD47 CD55 CD59 CD63 CD70 CD81 CD82 CD9 CD99 CDC37 CDC42 CDON CDSN CEMIP CEMIP2 CES1 CFB CFI CFL1 CHAD CHADL CHI3L1 CHID1 CHMP1B CHMP2A CHMP4A CHMP4B CHP1 CHPF CHRD CHRDL2 CHST14 CILP CILP2 CKB CLDN19 CLDN3 CLDN5 CLDND1 CLEC3B CLIC1 CLIC4 CLIC6 CLN5 CLPX CLTA CLTC CLU CMTM3 CNMD CNP CNTNAP1 COL10A1 COL11A1 COL11A2 COL12A1 COL14A1 COL15A1 COL16A1 COL18A1 COL1A1 COL1A2 COL26A1 COL2A1 COL3A1 COL4A2 COL4A3 COL4A6 COL5A1 COL5A2 COL6A1 COL6A2 COL6A3 COL8A1 COL9A1 COLEC12 COLGALT1 COPA COPB1 COPB2 COPG1 CP CPB1 CPB2 CPD CPE CPM CPNE2 CPNE3 CPNE8 CPQ CPS1 CPXM1 CRABP1 CRB2 CRISPLD1 CRLF1 CROCC CRTAP CRYAB CS CSE1L CSPG4 CSPG5 CSTA CSTB CTNNA1 CTNNB1 CTNND1 CTSC CTSD CXADR CXCL6 CYBRD1 CYFIP1 CYSTM1 DAG1 DARS1 DBH DCD DCN DCTN1 DCXR DDAH2 DDB1 DDB2 DDOST DDR1 DDX39A DDX5 DECR1 DEFA1 DERA DHX15 DHX9 DIP2B DIP2C DKK2 DLG1 DNAJA1 DNAJA2 DNAJB11 DNM2 DNPEP DPYD DPYSL2 DPYSL3 DRG2 DSC1 DSG1 DSP DSTN DYNC1H1 DYNLRB2 ECHS1 EDIL3 EDNRB EEF1A1 EEF1B2 EEF1D EEF1G EEF2 EFEMP2 EFNB3 EGFL7 EGFR EHD1 EHD2 EHD4 EIF1AY EIF2S1 EIF2S3 EIF3A EIF3B EIF3CL EIF3E EIF3I EIF4A1 EIF4A2 EIF4A3 EIF4E EIF4G1 ELAVL1 ELN ELOB EMILIN1 EMILIN2 EMILIN3 ENG ENO1 ENO2 ENPP1 ENPP2 EPB41L2 EPB41L3 EPHA2 EPHB2 EPHB3 EPHB4 EPRS1 ERLIN1 ESD ETF1 ETFB EVA1A EXT1 EXTL2 EZR F2 F5 FABP5 FAH FAM168A FAM171A2 FAM234A FAP FARP1 FASN FAT1 FAT4 FBLN1 FBLN2 FBLN7 FBN1 FBN2 FBXO2 FDPS FERMT3 FGB FGFR2 FGFRL1 FGG FHL1 FKBP1A FKBP4 FLG FLG2 FLNA FLNB FLNC FLOT1 FLOT2 FLT1 FMNL2 FMOD FN1 FN3K FNDC1 FOLR1 FREM2 FRZB FSCN1 FSTL1 FTH1 FTL FUCA2 FUS FXYD1 FYN FZD7 G6PD GAA GALC GALNT1 GALNT10 GALNT2 GANAB GAPDH GARS1 GATM GBA1 GBE1 GC GDF15 GDI1 GDI2 GDPD2 GFPT1 GGCT GGH GIPC1 GJA1 GLB1 GLIPR2 GLO1 GLOD4 GLUD1 GMDS GMPPB GNA11 GNA13 GNAI2 GNAQ GNAS GNAZ GNB1 GNB2 GNB4 GNG12 GOLGA3 GOLGA7 GOT1 GOT2 GPC1 GPC4 GPC6 GPI GPM6A GPM6B GPNMB GPRC5B GPRC5C GPX1 GPX4 GREM1 GSN GSR GSTM2 GSTM3 GSTO1 GSTP1 GYG1 GYG2 GYS1 H1-0 H1-10 H1-4 H1-5 H2AC11 H2AC21 H2BC12 H2BC26 H3-7 H3C1 H4C1 HAPLN1 HAPLN3 HBA1 HBB HBE1 HCFC1 HDLBP HEG1 HEXA HEXB HGS HK1 HLA-A HLA-C HNRNPA1L3 HNRNPA2B1 HNRNPA3 HNRNPC HNRNPD HNRNPL HNRNPU HP HPD HPX HRNR HS3ST3B1 HSD17B4 HSP90AA1 HSP90AB1 HSP90B1 HSPA1A HSPA4 HSPA5 HSPA8 HSPA9 HSPB1 HSPD1 HSPG2 HSPH1 HTR2C HTRA1 HVCN1 HYOU1 IARS1 ICAM1 IDH1 IDH2 IDUA IFITM1 IGF2R IGFBP2 IGFBP3 IGFBP5 IGFBP7 IGSF3 IGSF8 IL17D IL1RAP IL34 ILDR2 ILF2 ILF3 IMPDH2 INS-IGF2 IQGAP1 ISLR IST1 ITCH ITGA11 ITGA2B ITGA3 ITGA5 ITGA7 ITGAV ITGB1 ITGB5 ITGB6 ITIH1 ITIH2 ITIH4 ITIH5 ITM2B ITM2C JAM3 JCHAIN JUP KATNAL2 KCNJ13 KCTD12 KDM5A KIF5B KIRREL1 KISS1R KLKB1 KPLCE KPRP KRIT1 KRT1 KRT10 KRT13 KRT14 KRT16 KRT17 KRT2 KRT4 KRT5 KRT6A KRT6B KRT72 KRT77 KRT78 KRT8 KRT80 KRT9 LAMA1 LAMA2 LAMA4 LAMA5 LAMB1 LAMB2 LAMC1 LAMP2 LANCL1 LAP3 LARS1 LASP1 LCN1 LDHA LDHB LGALS1 LGALS3 LGALS3BP LGI1 LGI2 LIMS1 LITAF LMAN1 LMAN2 LMNA LOXL2 LOXL3 LOXL4 LRP1 LRP1B LRP8 LRRC17 LRRC47 LRRC57 LSAMP LSM3 LSR LTBP1 LTBP2 LTBP4 LTF LYN LYPLA1 LYPLA2 LYZ MACROH2A2 MAGED2 MAMDC2 MAN1A1 MAN2B1 MAN2C1 MANBA MAP1B MAP1LC3B2 MAP4 MAP4K4 MAPK1 MARCKS MARCKSL1 MARS1 MATN1 MATN2 MATN3 MATN4 MCAM MDH1 MDH2 MDK ME2 MEGF8 MELTF MFAP2 MFGE8 MGAT1 MGP MIA MIF MME MMP14 MMP2 MMRN1 MOB1B MPZL1 MRC2 MRGPRF MRPS26 MSN MT-CO2 MT2A MTAP MTHFD1 MVB12A MVB12B MVP MXRA5 MXRA8 MYADM MYH10 MYH9 MYL12B MYL6 MYO1B MYO1C MYOF NAALAD2 NACA NAGK NAPA NARS1 NAXD NCAM1 NCAN NCKAP1 NCR3LG1 NCSTN NDNF NDRG1 NDUFV1 NECTIN2 NEDD4L NELL2 NHERF1 NIBAN1 NIBAN2 NID1 NID2 NLGN3 NLGN4X NNMT NOG NONO NOTCH2 NPEPPS NPTN NRAS NRP1 NRP2 NSF NT5E NUCLEOLIN NUTF2 OAF OGDH OGN OLA1 OLFML1 OLFML2B OLFML3 OTC OTUB1 P3H1 P4HA1 P4HA2 P4HB PABPC1 PACSIN3 PAFAH1B1 PAICS PAPPA PAPSS2 PARK7 PCBP1 PCBP2 PCCA PCCB PCDHB16 PCDHGA12 PCDHGC3 PCOLCE PCOLCE2 PCSK5 PCYOX1 PDCD6 PDCD6IP PDGFC PDGFD PDGFRB PDGFRL PDIA3 PDIA4 PDIA6 PDXK PEBP1 PEF1 PENK PFKL PFKP PFN1 PFN2 PGAM1 PGD PGK1 PGLS PGLYRP2 PGM1 PHGDH PIP PKLR PKM PKP1 PLAC9 PLCD1 PLD3 PLEC PLEKHB2 PLG PLOD1 PLOD2 PLOD3 PLP1 PLP2 PLPP3 PLPPR1 PLS3 PLSCR1 PLSCR3 PLSCR4 PLTP PLXNA1 PLXNB2 PODN PODXL POSTN PPAT PPBP PPHLN1 PPIA PPIB PPP1CA PPP1R7 PPP2CB PPP2R1A PPP3CA PRCP PRDX1 PRDX2 PRDX4 PRDX5 PRDX6 PRELP PRKAG1 PRNP PROM1 PRPF19 PRPS1 PRRT1 PRSS1 PRSS23 PRSS3 PSAP PSAT1 PSMA1 PSMA2 PSMA3 PSMA4 PSMA5 PSMA6 PSMA7 PSMB1 PSMB2 PSMB3 PSMB4 PSMB5 PSMB6 PSMB7 PSMB8 PSMB9 PSMC1 PSMC2 PSMC3 PSMC5 PSMC6 PSMD11 PSMD12 PSMD13 PSMD14 PSMD2 PSMD3 PSMD6 PSMD7 PTGFRN PTK7 PTN PTPRA PTPRM PTX3 PXDN PYCR3 PYGB PYGL QARS1 QDPR QSOX1 RAB11A RAB13 RAB14 RAB18 RAB1A RAB21 RAB22A RAB23 RAB29 RAB2A RAB34 RAB35 RAB5A RAB5B RAB5C RAB6A RAB7A RAB8B RAB9A RAC1 RACK1 RALA RAN RAP1A RAP2B RAP2C RARRES2 RARS1 RASA4B RBBP4 RBP1 RBP4 RDX RECQL RELN RFTN1 RHEB RHOA RHOG RNH1 RNPEP ROR1 ROR2 RPIA RPL10A RPL11 RPL12 RPL13 RPL14 RPL15 RPL17 RPL18 RPL18A RPL19 RPL21 RPL22 RPL23A RPL24 RPL26 RPL27A RPL28 RPL29 RPL3 RPL30 RPL31 RPL32 RPL34 RPL36 RPL36A RPL4 RPL5 RPL6 RPL7 RPL7A RPLP0 RPLP2 RPN1 RPS11 RPS13 RPS14 RPS15A RPS16 RPS18 RPS2 RPS20 RPS25 RPS27 RPS3 RPS3A RPS4X RPS6 RPS8 RPS9 RPSA2 RRAS RRAS2 RRBP1 RTN4 RTN4RL2 RUVBL1 RUVBL2 S100A10 S100A14 S100A7 S100A8 S100A9 SAA4 SARS1 SCAMP1 SCAMP3 SCAMP4 SCARB1 SCARB2 SCPEP1 SCRN1 SCUBE3 SDC2 SDC4 SDCBP SDCBP2 SDK2 SEC23A SEC31A SELENOP SEMA3C SEPTIN2 SEPTIN7 SEPTIN9 SERBP1 SERINC5 SERPINA5 SERPINB12 SERPINB6 SERPINC1 SERPINE1 SERPINE2 SERPINF1 SERPINF2 SERPING1 SERPINH1 SF3B1 SFN SFPQ SFRP1 SFRP2 SFRP5 SHISA2 SHISA5 SHMT2 SLC12A2 SLC12A4 SLC16A1 SLC16A10 SLC16A3 SLC16A6 SLC1A4 SLC1A5 SLC20A2 SLC22A8 SLC25A3 SLC25A5 SLC28A3 SLC29A1 SLC2A1 SLC2A12 SLC30A1 SLC31A1 SLC3A2 SLC44A1 SLC44A2 SLC5A3 SLC5A5 SLC5A6 SLC6A8 SLC7A8 SLPI SMCHD1 SMOC1 SMOC2 SNAP23 SND1 SNED1 SNRNP70 SNRPB SNRPD1 SNRPD2 SNRPD3 SNTB2 SNX18 SNX9 SOD1 SOD3 SORD SP9 SPARC SPRR1B SPRR2E SPTAN1 SRI SRM SRPX SRPX2 SRRM2 SRSF1 SRSF2 SSB SSC5D SSRP1 ST3GAL2 STAM STAM2 STAT1 STIP1 STK26 STOM STX12 STX7 STXBP1 STXBP3 SUB1 SULF1 SULT2B1 SVEP1 SVIP SYNCRIP SYNGR2 SYPL1 TAGLN2 TALDO1 TARS1 TCP1 TENM3 TENM4 TF TFRC TGFBI TGFBR3 TGM1 TGM2 TGM3 THBS1 THBS2 THBS3 THY1 TIMP3 TLN1 TM4SF1 TM9SF2 TM9SF4 TMBIM1 TMEM109 TMEM231 TMEM47 TMEM59 TMEM67 TMEM88 TNC TNFAIP6 TOLLIP TOM1L1 TOR1B TPBG TPI1 TPM3 TPM4 TPP2 TRAP1 TRIM47 TSG101 TSKU TSPAN14 TSPAN2 TSPAN3 TSPAN4 TSPAN6 TSPAN9 TST TTC4 TTR TTYH3 TUBA1A TUBA3E TUBA4A TUBB TUBB2A TUBB2B TUBB4B TUBB6 TUFM TXN TXNDC17 UAP1 UBA1 UBB UBE2D3 UBE2N UBR4 UBTD1 UCHL1 UGDH UGP2 UMAD1 UROD USO1 USP14 USP17L3 UXS1 VAMP2 VARS1 VASN VAT1 VAT1L VCAN VCL VCP VDAC1 VDAC2 VEGFA VIM VNN1 VPS25 VPS26A VPS28 VPS29 VPS35 VPS36 VPS37B VPS37C VPS37D VPS4A VTA1 VTN VWA1 WARS1 WDR1 WNT5A WNT5B XPOT XRCC5 XRCC6 XYLT1 YWHAB YWHAE YWHAG YWHAH YWHAQ YWHAZ ZDHHC5
